Gene lists read by software from the paper's tables and supplementary files (Rummagene). Names were converted to human gene symbols, whatever the organism studied; row order is not kept.

Genes (9): ABCC6, CCDC25, CEP20, DUSP4, FZD3, NPIPA1, NPIPA5, PDXDC1, RRN3
Column: v1.xml-Table_3-GENE; v1.xml-Table_3-SYMBOL

Genes (6): CCDC25, DUSP4, GOLGA8B, NDE1, NPIPA1, SORCS3
Column: v1.xml-Table_4-Unnamed_0

Genes (9): CCDC25, DUSP4, FZD3, GOLGA8B, MYH11, NDE1, NPIPA1, NPIPA5, SORCS3
Column: v1.xml-Table_5-Excitatory_Neurons

Paper: PMC7920533
